Gene lists read by software from the paper's tables and supplementary files (Rummagene). Names were converted to human gene symbols, whatever the organism studied; row order is not kept.

Genes (6): RYR1, CSF1R, RYR2, DUOX1, NFATC1, RYR3
Column: 44321_2024_Article_35.nxml-Table_2-Gene

Paper: PMC10940640
